Paper: PMC13609019
Source: Rummagene, which extracts columns of genes from supplementary tables. Genes are given as human symbols even where the study used another organism, and not in the table's order.

Column: v1.xml-Table_3-Genes
Genes (20): BIK, CAMK2A, CASP7, CDKN1A, CIDEA, CLCNKA, DDIT3, EREG, FAS, GRIN1, HTR3A, NOL3, NOS1AP, SEMA3B, SLC16A3, TACR1, TNFRSF10B, TNFRSF25, TRPM1, TRPM4
